Gene lists read by software from the paper's tables and supplementary files (Rummagene). Names were converted to human gene symbols, whatever the organism studied; row order is not kept.

Genes (1444): OXSR1, FKBP5, CHD1, RABGEF1, PPP1R12A, HNRNPH1, OTUD5, BNIP2, PTPN1, MAVS, MKI67, LMNA, FSIP2, DEK, GARRE1, HJURP, KIF21A, USP24, DKC1, SNRK, OR11H4, MTREX, ISG20L2, SNX17, SPRTN, IWS1, GAS7, LBR, FOXK2, EEF1D, CCDC93, PDHA1, ARHGAP35, CEP41, WBP4, SIN3B, PUM1, EFHD2, SH3PXD2A, COPA, DLGAP4, NKTR, CASP8AP2, ZNF609, SRSF11, TRA2B, EIF4G2, FBXL20, DNAJC17, MAD1L1, CEP131, CNST, SMARCC1, ANKRD27, GPATCH8, REPIN1, STX18, DNMT3A, NRAP, NTHL1, CMTR1, UBE2E3, KMT2A, MIA2, U2SURP, CCSER2, NOP2, GOLGA4, IKZF1, BRD4, OTUD7B, RCOR1, MIOS, UNC93B1, LMNB1, FLNA, TMX4, SOS1, SPIDR, TMEM9B, SPAG5, ACSS2, RETREG3, POLR3E, TFAP4, MATR3, TBC1D5, RCOR3, HNRNPL, TACC3, RABEP1, STX4, PDS5B, NSFL1C, DCDC1, SRSF4, ARHGAP1, MTA1, NUP155, WDR91, NSD2, RSL1D1, DHCR7, NOLC1, SRPK1, FANCD2, SEC23IP, DDX21, ZBTB7A, MTSS2, PRKAR1B, CHEK1, MDN1, ANKRD26, ABCA2, NCAPG, SMC3, FBXW9, RAB11FIP1, SLBP, CANX, ZNF800, CCDC86, MSL1, FRMPD3, SEC16A, CHTF18, SPAG7, PDZRN3, PPIP5K2, GTPBP4, SLC20A2, CCHCR1, AMBRA1, ANKRD17, MRPS16, APBB1IP, UBA7, UNCX, OSTF1, NAA15, MTFR1, FNDC3A, MSL3, C2CD5, TMEM230, INTS10, AP2A2, FAM193A, ITGA8, ARL6IP4, MAP7D3, USP15, TCOF1, NDC1, CXorf38, PHACTR4, ALKBH5, KTN1, INTS1, PLEKHH1, WTAP, MFSD2A, GLDN, MBP, GTPBP10, FAM174C, ISL2, NUF2, ACTMAP, API5, RPS27, NUP98, PNISR, APOB, FTH1, ETV3, CLASP1, TOP2B, ZNF106, CTNND1, SPECC1, CIART, HNRNPAB, UVSSA, PAF1, SUPT5H, CPSF2, GRK6, CEBPE, ZMYM4, PTBP1, SYK, KDM1B, PRP4K, PNN, CSTF3, CEP192, TEX2, GSE1, SPART, ARGLU1, NUP210, THADA, SLC26A6, SH3KBP1, PPAN, SIPA1, LYST, LEO1, IL23R, MTDH, RASAL3, CCNK, FAM76B, YTHDC1, EXOC1, MAP3K1, EPS15, CNN3, SRSF7, CENPV, APIP, PBDC1, YTHDC2, MACF1, CD33, ING5, FNBP4, NCKAP5L, FANCI, PHF3, EIF3B, NDRG1, UNG, SLC30A1, DNAJC5, INTS12, KIF21B, SKIC2, TSC22D4, EPRS1, PPHLN1, RMDN3, GFI1, ZBTB33, ORC1, BYSL, GALNT18, WIPF1, PTK2B, DOCK7, LAT2, NASP, RAB10, UFL1, TAF1, TRAFD1, YAF2, USP10, TXLNA, RBM17, ANKS1A, HIRIP3, POLR2A, CBFA2T2, DDX20, NIN, ARID4B, MAP1S, KRTCAP2, ELF2, PSD4, RPS6KA4, ILF2, IVNS1ABP, RPS3, CHD9, LIN37, CHD8, TMEM154, NIPBL, GTF2I, DCUN1D5, NELFE, SLF2, PSEN1, CTDSPL2, CCNL1, POLD3, YBX1, SETX, XPO6, ANAPC1, MAP2K2, CENPC, KANSL3, BCORL1, DCAF15, PAK1IP1, PSMD2, MYO18A, NCOA3, LUC7L3, AFF4, CENPA, STRIP1, RBL1, SRSF1, DOCK6, SPHK2, HSP90AA1, ABR, LRWD1, KCNAB2, TCP1, SCFD1, PACSIN2, UHRF1, AKAP9, XRN2, TBC1D10B, SLC16A3, RPA1, PABIR1, ASTN1, HSPB1, DDX23, PWP1, RFX1, CSTF2T, CLASRP, LASP1, TOPORS, GIGYF2, CDCA2, MECP2, SUGP2, DOP1B, SUGP1, ITPRID2, ZC3H4, DTD1, SP4, CTR9, TTF2, PDCD6IP, EEF2, CDYL, AKT1, SACK1D, TRIM16, RBM23, GRM5, LEMD2, MED14, SEC22B, HDGFL2, SCAF8, TNIK, DGCR8, HCLS1, AK2, GTF2F2, TMEM87A, GMIP, CDK12, HNRNPD, INTS13, LRRFIP2, BCOR, PRPF40A, MFF, CCDC6, TAOK1, IQGAP2, KMT2B, PBRM1, BZW1, FAM234A, TASOR2, TIMELESS, RPS3A, PPP1R7, LSS, EAF1, VIM, ASF1A, FTSJ3, RFTN1, ADD2, PCIF1, CIT, CERS2, HNRNPA2B1, ZNF717, ILF3, IRF2BP2, ESYT2, CCNL2, HNRNPA3, MCM2, CEP162, SCAF11, SAFB, SRSF2, DYNC1I2, RABL6, ZNHIT3, CEP170, VCPIP1, HP1BP3, BCKDHA, WASF2, RBMX2, VAMP8, SMTN, VPS4A, SMC4, HNRNPUL1, IRS2, TRMT44, SLC38A2, ZC3HAV1, PCBP2, ARRB1, NFKB1, NUMA1, GLYR1, CERS4, ZZEF1, TTC33, ANLN, PLPP6, SNRNP200, CTRL, H1-10, SUGT1, NFX1, PPFIA1, SLC29A2, CEBPZ, PHIP, ATF7IP, ITGA4, CCDC61, GTPBP1, BCLAF1, ARHGEF2, YIPF1, WAPL, ILRUN, BOD1L1, DSCAML1, THAP12, SFSWAP, ETV6, BAZ1B, HMGA1, COPS3, PUS1, RPRD2, ZMYM2, KANK1, PTPRC, CNOT3, NUCLEOLIN, IKZF4, SYMPK, CLN6, TOR1AIP1, USP8, FBXO28, RB1, NCBP3, PPP1R35, TASOR, ARHGAP5, PCM1, TRAPPC10, GOLPH3, PIWIL2, KATNA1, FASN, TRPM8, HERC1, CAMK2D, GPS1, ZNF579, ZRANB2, CSNK1A1, DEF6, NUDC, FUNDC2, DOK3, DNM1, KATNBL1, DNPH1, CEP350, MED24, H1-3, KDM6A, ZNF592, POLR3G, RBM15, EYA3, OR9G4, FKBP4, NUP88, TARS1, SKP2, GBF1, PKN1, CABLES2, PTPN12, CAD, APTX, TTBK2, AHNAK, ARHGAP15, HNRNPK, EPB41, CDK9, SMC5, BAG6, NUDCD3, RNF20, PWWP2A, CHD3, CNOT12, MSH6, PTPN7, TGFBRAP1, GOLGA3, RIC8A, PGM1, HMGXB4, GTF2E2, MAPK8IP3, EXOSC9, AVEN, NCBP1, GIT1, RPS6KA3, AKNA, KIAA1549L, HEXD, EIF4B, COPB2, TP53, SCAMP1, VIPAS39, MPRIP, PPFIBP2, CTDP1, TLE3, NIBAN2, VRK1, SIMC1, ZEB2, PRCC, NFIC, SENP7, MADD, OSBPL3, CCDC88C, XPC, HSF1, EIF3C, TAF6, STXBP5, NDE1, HMGN1, SLC4A7, RFFL, DENND4B, PKP4, TBC1D9B, OGFR, RGS1, BAG2, ZMYND8, WIZ, CD44, XPO4, SAC3D1, POP1, CBX1, CDC23, PIKFYVE, THOC2, AKAP17A, GLG1, FRYL, ANP32B, VPS35, MTFR1L, AAGAB, NELFA, BRD2, HAUS6, ZKSCAN1, SRRM1, UTRN, KDM5A, UBXN4, CORO7, CCNYL1, INPP5D, EP400, RFC1, UBE4B, MBD2, AKT1S1, DYNC1LI2, ELAVL1, VCP, BIRC6, ZNF148, PLA2G4A, DHX29, RASSF2, DDHD1, STUB1, EIF2A, PKD1L1, DENR, INCENP, TOPBP1, PRKCA, CDS2, IGF2BP1, PI4K2A, TMPO, SATB2, SIN3A, PRRC2A, ARHGAP11A, PRKAB1, DNAJC2, EIF5, TCF12, SF3A1, PTPN2, LRRC41, PPIL2, RBMS2, ITPR1, MACO1, SNTB1, CBX8, PDCD5, CCNY, REEP4, SART1, PI4KB, NRBP1, TEPSIN, LAMA3, GPHN, CASC3, PTPN9, PGRMC1, RICTOR, KIF22, CDC20, TACC2, PDAP1, CKAP2, RBM7, RALGAPB, XRCC1, MAZ, DACH1, SLTM, NUP93, WDR49, SUDS3, SGTA, KDM2B, KNL1, LRMDA, CHD4, BCL7C, NUP214, UTP20, PRKCD, PIEZO2, PRKAA1, CXorf58, DMAP1, NAP1L4, TAF3, GLCCI1, ARID4A, SAMHD1, MAP7D1, ATP13A3, UTP18, STARD3NL, EEPD1, BUD13, PGRMC2, MFAP1, AGAP3, PCDHGA12, ARFGEF2, MICAL3, BRD3, CHD7, ATP11C, STAT1, SND1, GIGYF1, ATF1, CCP110, RAF1, JUNB, TLK2, ZNF277, MCM4, HMGN3, VILL, HSF4, ITSN2, PARN, HDAC1, AKAP8L, RAVER1, H1-4, WDHD1, MORC2, ZNF830, KLC2, RPS6KB1, NDUFV3, GTF3C1, IL1RAP, HEATR6, SNX11, DDX24, NAF1, HUWE1, NF1, FBXO25, CEP250, TAF12, SIRPA, MIDEAS, MLLT6, ARHGEF6, MSN, MED26, CUL4B, TRA2A, DLGAP5, C9orf78, NOP14, AKAP10, ZMYM3, GARNL3, SCAP, VPS51, ADD1, EEF2K, FANCE, NUCKS1, MATK, PRPF3, CENPF, EPS15L1, SCAMP2, POLR3C, ARMC10, TCEANC2, SLC39A7, UBR4, GNAS, STIM1, DDX54, IRAG2, ERMP1, SLMAP, WDR3, RPTOR, G3BP2, DOCK2, UBXN1, SMG1, POM121, ZNF506, DDX46, CCAR2, CAP1, SPTAN1, DDX41, GLE1, RNPEP, LARP4B, GORASP2, STK11IP, NEDD1, GSK3A, U2AF2, UBTF, ZBTB44, UBN2, SERBP1, RRBP1, LCP1, ZCCHC8, NCOR2, FLII, RLF, STRN, STT3B, PDE12, MYPOP, TRIM46, CREBBP, AMPD2, GRK2, TADA3, CEP43, SCNM1, NUP50, COL6A3, HCFC1, ANKRD13D, CHRNA4, MYB, CTTN, SCML2, NFATC2, C17orf75, RCC2, WDR43, GEMIN5, TFDP1, TRIP10, RERE, KIF20A, ARHGAP17, SMAP2, BRAT1, DBN1, RSF1, SPEN, FUBP1, KLF16, GRIPAP1, CPD, THRAP3, CLN3, DUS3L, CBX3, ELAC2, REV1, P2RY8, LIG3, G3BP1, TGOLN2, SPAG9, IGF2BP3, IRF2BP1, BAP1, RBM43, UBE3B, RNF220, NCSTN, RPS6KC1, IK, ATAD5, PML, STK26, KIF15, GATAD2B, DYRK1A, IKBKE, CCDC73, PHF10, AMFR, SF3B1, ACIN1, KANK3, RADX, ENTR1, NPM1, PURB, RELCH, MUCL3, CDCA5, HDAC6, TCF20, PDS5A, DDB2, LARP1, LYN, DNMT3B, PPA2, VPS26A, ITGA5, PABPN1, RGS19, ARFGAP1, LARP7, ENAM, PLXNB2, SBF1, UBR5, ARHGAP12, EZH2, HTATSF1, MYCBP2, IRF2BPL, FAM186A, LRRC31, SKA3, TRIM28, STK10, ANKLE2, RPRD1B, NR2C2, SLU7, MTM1, NEK9, BPTF, H1-2, PRR14L, SDF4, NCOA2, RIC1, TERF2IP, FAM234B, SATB1, CENPE, MIEF1, OSBPL8, CLNS1A, ZNF549, NACA, CBFB, CARHSP1, MARK2, SLFN13, CDCA8, ZYX, RAD51AP2, RBM10, POM121C, FMNL1, TRAM1, TRAPPC14, BCKDK, ADAR, TRPM7, PGK1, MACROH2A1, C5, MDC1, TMX1, PGM3, RAD18, MYH9, NHERF1, ACLY, MYO9B, EIF3G, ATG9A, SUV39H1, EI24, PGAM1, EVL, PELP1, SSRP1, AEBP2, MNX1, TFIP11, DBNL, FUNDC1, SUPT16H, ITM2C, OSBPL11, HNRNPC, SUB1, TTLL12, SLITRK6, NSMCE3, POLA2, TSLIG2, AOPEP, TBC1D13, DOT1L, APOBR, SUN2, HECTD1, NCAPD2, SMC1A, GRIN2A, NOP56, CBX5, MTA3, TP53BP1, PEA15, GABPA, ATRX, WDCP, HSPH1, RGS14, PRDM10, XRCC6, EHD1, TPX2, SAP30, FLI1, EHBP1L1, SRP72, SRSF9, PRMT3, USP9X, SCAF1, HCCS, SON, ORC3, IARS1, EIF2B4, RUNX3, CLCC1, PLEC, KAT6B, METAP2, MED1, NUP160, RSRC2, SRRM2, EFR3A, SEC61B, HDAC4, SAMD1, SDE2, ARL6IP6, TLN1, HACD3, COBL, EDC4, GAPDH, STAT5A, TPI1, SPATS2L, DOCK8, PRKAR2A, CWC22, USP4, SLC16A1, RALGAPA2, BLOC1S3, EPB41L5, BICD2, RTKN, BSG, PCGF6, NOM1, BCL11A, DPF2, STAU2, MYC, PSIP1, ODF2L, RSRC1, SLCO4A1, SLK, POGZ, SAFB2, ZFPM1, KLHL41, BAZ1A, ADNP, HLCS, AATF, YRDC, STIP1, LSM14A, WDR37, PRKAR1A, MCM3, NUFIP2, NONO, RBM8A, CDK5RAP2, OBI1, GIT2, MIS18A, PNPLA6, LAS1L, ADD3, BABAM1, ZNF217, MAPK8, SPDL1, SNRNP27, ITPR2, ICE1, C12orf43, DENND4A, ARHGAP45, SGK3, STMN1, PIK3CG, EIF4G1, RBM12B, NUP153, VCAN, KLKB1, SMCR8, CACNA1E, ZKSCAN8, CTPS1, AHCTF1, KDM2A, FAM53C, LRRC47, MAP4K4, ARHGAP25, ZC3HC1, DCP1A, PRPF38A, BACC1, ARID1A, NECTIN3, ESX1, WDR44, DNAJB14, RANBP2, SNTB2, TMCO1, PAXBP1, SRSF6, STAMBPL1, EP300, ZNF821, CLK3, NBAS, LRBA, TRIM56, QSER1, SMARCD2, HSPD1, DDX42, NUP188, SRGAP2, SF3A3, FNBP1, MON1B, CSTF2, SEC31A, WWP2, SPN, DENND4C, PSMA3, RBM25, AP3B1, SLC29A1, ZNF786, AP3D1, GATAD2A, EIF3E, DHX36, TERF2, APPL1, PARP2, WRNIP1, RNF113A, RAPGEF6, ABI1, USP32, LIMA1, CHAF1A, GAK, PHKB, EEF1B2, KPNA3, KDM1A, DNM1L, KAT5, EPB41L2, EIF3K, CNOT1, LEPR, CLASP2, NEDD4, ABCC1, ZNF90, DDI2, MIER1, VDAC1, HDAC2, OSBP, ELMO1, YY1, RET, AS3MT, CCDC9, EML3, SUZ12, IKBKB, RMI1, AGFG1, BRPF1, RABGAP1, ZNF687, FBLN1, SEC62, INF2, PTGES3, STAT5B, ERC1, USP20, LMNB2, VPS4B, NECTIN1, TSPYL2, KBTBD11, LIG1, USP39, PHRF1, PPIG, ARAF, RNPS1, CPSF4, ABCF1, RECQL, SLIRP, SLC45A4, KMT2D, PACSIN3, RAD23B, CCNE2, C2CD2L, TFPT, NCAPH2, ELF1, USP7, TSSC4, GYS1, LYL1, BAZ2A, SLC23A2, MRC2, NOSIP, TBC1D22A, RBM15B, GABBR2, RRP1B, PDCD4, RAB44, DIS3L2, NCAPD3, NOC2L, SH3BP1, LPCAT4, POC5, NUP133, CLUH, MCM3AP, ZC3H18, SLC35B2, TBC1D2B, OSER1, ANAPC2, FKBP15, SF1, MYH10, BRAF, EIF5B, MLF2, STX10, MPP2, SMARCAD1, CIRSR, KIF23, MGMT, PSMF1, SSR1, MYADM, ERICH1, KIF2A, CSNK1G2, SVIP, CDK13, HELZ, DYNC1LI1, EAPP, ZC3H13, WDFY4, GTF3C2, PAXX, NMT1, CFAP36, NUMB, NSD3, DHX16, SPATA20, STK4, ZBTB17, MYBBP1A, PLA2R1, TRIM22, JPT1, DENND1A, RPL31, TCEA1, DCP2, USP16, KRI1, SLC9A1, SMARCA5, UBAP2L, BRAP, SNIP1, STIM2, TICRR, OGA, CDK7, RALGPS2, DIDO1, ZNF281, VPS50, SMARCC2, SELENOS, FNTA, ASPH, H2AX, NUP107, HGS, PTPRA, CD2AP, ZNRF2, MAP4, PCNP, PPP4R2, SLC12A4, PIAS1, CSNK2B, TTK, NCOR1, MBD1, PPP6R3, USO1, TMUB1, AMOTL2, THOC5, UBE2J1, TRIP12, ERF, TNRC18, PCF11, ARHGEF11, MGA, PRRC2C, SET, C19orf47, VRK3, TC2N, PNKP, CFL1, EPB41L1, TRIM24, TMF1, RCSD1, EDC3, DMXL2, DNMT1, SMARCA4, ATXN2, RIF1, TMEM201, ZFC3H1, CCDC186, ALS2, YEATS2, WDR75, PPP6R1, RACGAP1, WIPI2, C1orf35, UBE2O, TLK1, TPR, SSH1, RAB3GAP1, CHAMP1, PHF8, HTT, THUMPD1, FCHO2, OXR1, DOCK11, SLC1A5, ITCH, PRKCB, CACTIN, DDX3X, DSN1, EML4, ISCA1, PRPSAP2, H1-5, PATL1, GAPVD1, SUPT6H, ANAPC4, TTC7A, SPTBN1, PAICS, SLC4A1AP, CENPB, MYL12A, GTSE1, STIL, REPS1, HDGF, ASPM, STK39, F11R, CHAF1B, TOMM70, HVCN1, TRAPPC9, IFI16, WNK1, PPP1R12B, PRPF38B, RALGAPA1, RTN4, PRR11, SRRT, NSUN2, GTF3C4, JMJD1C, CACNA1G, HOOK3, AAK1, CD2BP2, PRR12
Column: elife-27574-supp3.txt--gene_ids
Caption: Analysis of protein phosphorylation across interphase and mitosis.The table consists of a tab-delimited file containing the phosphorylation sites measured, quality measures (PEP, Score), and TMT ratios calculated relative to the G1 fraction from the two biological replicates. B – biological replicate, fc – fold change, repcor – Pearson’s correlation score between the ratio patterns of the two biological replicates

Paper: PMC5650473
